Source: Rummagene, which extracts columns of genes from supplementary tables. Genes are given as human symbols even where the study used another organism, and not in the table's order.

Genes (550): ACTR6, ETV6, GIT1, TBC1D10A, CRY1, NAGA, SARM1, PI4KA, PCED1B, TUBGCP2, EPS15L1, KIAA1191, TOMM22, MED29, WDR27, AUP1, VPS52, DCAF5, PLXDC1, SYNGR2, PRRC1, DPP9, UXS1, PTPN2, TGOLN2, PTCD1, SFXN3, R3HDM4, TUT1, TARBP2, AK1, HSP90AA1, BRD4, IRGQ, TLE3, MALSU1, GGA1, VILL, MAPK1, ENTPD4, LAIR1, RFC5, DIP2B, AKR7A2, JMJD1C, TGFB3, OR2A7, NRF1, SELPLG, HLA-F, KCTD20, CYTIP, HSPA5, PPP1R2, PIAS1, FBXO42, SDK2, AFF1, SERINC5, DOHH, BCL2L13, VSIG1, ALDH18A1, KLHL5, P4HTM, FGFR1OP2, GPS2, HNRNPR, SNN, TAF3, GSDMD, RAB1B, FAM222B, SELENOF, RIPOR1, ARHGAP27, THEMIS2, IPO13, YLPM1, EIF5A, AGPAT1, SMG7, MARS2, BSDC1, EIF3D, WDR48, DEDD2, TMEM175, INTS3, CHCHD7, UNC13D, ILRUN, POLR2L, QARS1, ACSL3, SCAMP3, HIPK2, UNC119, PNP, ZKSCAN8, CEP135, PSTPIP1, LRRC37A2, UBE2Z, POLA2, COX7B, PARP3, KLHL24, SAP18, TARS2, TMEM161A, SYVN1, TMEM209, HMGN1, SLC25A39, SGSH, TRIM13, KICS2, GANAB, PTK2B, RANBP3, EWSR1, PKNOX1, NUCLEOLIN, ORMDL1, RBM12, LDOC1, DAPK3, MAP4, RAN, MFN1, PUM1, GALT, RCBTB2, SLC9B2, PIGT, PIP4K2C, LRBA, OSTM1, EXOC4, CCNF, RAD54L2, NBR1, PRPF31, RSRC2, MRPL37, POU6F1, ARCN1, LDHB, DELE1, AP1B1, RUBCN, CALM3, PCIF1, SHC1, ARID1A, CNOT4, OTUB1, SLC44A2, STYX, AP1AR, PTGER4, PRDM2, ZNF74, RNPS1, CS, PRPF40B, EIF4A2, MRPS22, AP1G2, ABI2, DROSHA, ENG, COX10, CTNND1, RABL2A, ZNF444, PBX4, CREBZF, SLC35H1, AGER, MSI2, ARID5A, ASTE1, CD3G, TBC1D9B, CARNS1, PLEKHB1, TCF7, CMTR1, TULP4, SPDYE3, SLC25A14, LSM12, GARS1, PEF1, P3H1, TIMM10B, HCFC1, CD4, BAIAP2, CTNNBL1, ZNF687, FCGRT, NT5C3A, SYMPK, TAPBP, KPNA6, MLXIP, CPSF7, ATP2A3, HPS1, NUP188, RNF126, TRAPPC6A, ZNF57, PARP6, TMEM123, DCAF1, POGZ, KIF20B, ACP5, MAVS, CTBP1, BET1L, TVP23B, ELMO2, ARGLU1, NAP1L4, RALGDS, ZNF268, CRTC1, GRAP, RNF167, EDC4, FBXO11, BAG3, PRUNE1, EFCAB14, ZNF420, NUDT16L1, C6orf89, FBXO36, CCDC86, MGAT4A, TUBE1, SGF29, USP11, RC3H1, MAPRE2, NFIA, MKLN1, MATR3, NDEL1, TMEM164, COG1, DDX5, TP53RK, GOPC, CASP7, CLK4, HECTD3, ATG13, TTC4, ERCC5, SZT2, MFN2, ARL4A, SCAMP2, UBB, BAZ2A, ZNF319, HPS4, PRKACB, TRIM68, NOMO3, PRPF18, ZMPSTE24, TMEM214, ESYT1, RAB7A, BIRC3, FIS1, TTLL3, B4GALT1, INTS9, NABP2, HMGXB3, DBNDD1, ZFYVE26, MISFA, WASHC1, MRPL38, SPDYE6, MYH9, HMGA1, GYS1, ATP6V1G1, ZDHHC5, RABL2B, ADSL, TTLL5, KDM2A, ERCC1, TSTD2, ZFP36L1, IBTK, GPR108, MTMR14, C11orf24, PSMF1, ANGEL1, TBC1D17, MRTFA, TRIM73, FCMR, ELK1, OTUD5, ZBTB10, CTSB, YY1AP1, KATNA1, RREB1, RPS19BP1, CRTC3, OPA3, CD44, SEC24A, FLI1, UBAP2, RGS19, WWP2, DDA1, ARAP1, LCP2, TAF6, STIM1, FUS, DENND1C, PEPD, MAGT1, ASB8, ITPR3, FLYWCH1, KDM3A, PLEKHM2, ZNF721, CLK3, UBIAD1, SCFD1, ATG5, SLC8B1, CTC1, S1PR1, KMT2A, CTDSP1, SPDYE5, ZGPAT, SLC43A3, USP36, HGS, SH2D3C, PPP4R3B, JKAMP, SPDYE21, ZNF317, SRRM1, RSL1D1, SP2, TMEM243, EIPR1, IPCEF1, NSMCE3, RAB3IP, ARSA, EDRF1, EFR3A, DCP1B, MAP1LC3B, CHMP5, CAMTA2, TMEM254, FBXO44, ABHD14B, MLF2, PLLP, EIF4A1, FAM117A, DTX2, NOL6, DPF2, DEGS1, DNAJA1, CERK, FAM131A, HUWE1, FNBP1, SBNO1, PSMB5, CTDSPL2, VDAC2, OSBPL9, LYPLA1, GTPBP1, MED24, CUL1, RNF166, XKR8, RNF4, EARS2, PACS1, NKIRAS2, NUAK2, MPI, MDM4, TEX261, ZBTB4, ZNF155, GPR174, SETD5, SREK1IP1, BTF3L4, COPS7B, EPC1, UBE2O, MPV17L2, FKBP5, ZNF573, CCDC141, CXCR5, PSMB9, MAP4K2, MAU2, ZDHHC9, ADPRS, CD96, PIGS, RPGR, CTTN, RAD23A, RER1, MINDY2, NCKAP1L, KIAA0319L, PIK3CD, WDR75, INPP5D, SETD1B, RPUSD3, PEX2, GBF1, PIAS3, RIOK2, NIN, THAP4, PPP1R15B, DPP4, P2RX7, CCS, SPDYE18, FBXL20, HKDC1, LIG3, SLC12A6, ALMS1, ATG9A, TNRC6B, SYNC, ELAPOR1, JARID2, VAMP1, PHC1, LPAR5, CUX1, SAP130, NUP210, SRSF10, TWNK, ARHGAP17, HSF1, LRRC8A, GALNT6, ECE1, MRPL49, RNFT1, SGTA, THADA, NR1D1, UBR2, FANCD2, PAPLN, SMARCB1, FHIT, BCL9, CD84, POM121, ZC3H14, HIF1AN, MGRN1, UBAP1, TNFRSF10A, GYPC, GON4L, ATXN10, STAT3, MIER2, PROSER1, SEC31A, BCOR, OXNAD1, USP9X, RNF38, PITPNM1, GTF2F1, ARHGAP33, CEP20, LPIN1, RHBDD2, SIPA1L1, CES2, NHERF1, ZNF845, DNM2, NHP2, OSBPL2, FTO, CNPPD1, PIAS4, PRPS1, WIPF2, GPI, JMJD7-PLA2G4B, HSF2, PHF12, ZNF563, RNF10, PLCL1, GABBR1, ULK3, SRCAP, TRIM8, BLTP1, TPP1, IK, GLMP, ZNF23, HIP1R, NCOA3, SPDYE1, TMPO
Column: 41467_2020_16217_MOESM10_ESM.xlsx-CD4_negative_module-Unnamed_1
Caption: analyzed cell populations. As demonstrated in Fig. 5a, Supplementary Fig. 3a, and Supplementary Data **7**  Supplementary Data 7

Genes (412): POU2F1, GNL3, PSMB4, OST4, UBQLN2, DDX1, SSH3, MOB1A, ASCC2, WBP11, CASP2, DPP3, TAF7, C6orf62, DMXL1, TJAP1, RCSD1, RASSF2, LMNA, PPME1, SUPT7L, CSRNP2, C12orf60, INPP5B, JAK3, RFK, COX7C, SPATA20, NCOA4, DYNLL1, TP53, SLC35B3, STAT2, TMBIM6, PIP4P2, PARP15, SIAE, SLC35A1, ZNF512, NAE1, MOGS, MUS81, ARAF, RHOF, NUCB1, ZNF548, CEP44, PDPR, CARD11, CTSK, CALCOCO1, ATP5MC3, PDK1, ZNF526, YWHAE, WDR45B, NAPA, ATP1B3, TCTN2, FOXK2, COG5, ICOS, B3GAT3, YJEFN3, LIMD2, ACLY, ERGIC2, TSPO, SUDS3, STAT6, SIN3A, F11R, HS3ST3B1, WBP2, CAP1, GDF11, SUGP2, RNPEP, GRPEL1, CBX5, AGK, SH3KBP1, PSMA1, ATP5PF, CD40LG, TFAM, ATP6V0A1, GLG1, PPM1G, ELL, CAPS, RNF149, PGAM1, ERCC3, GPCPD1, DPP8, HMGN3, SGPL1, SMG5, ATL3, TAF11, SENP7, CEP68, SET, SLC35F6, TACO1, ABCD4, UBE2V1, VAMP2, MPC2, MYDGF, SUV39H1, PSKH1, PRKAB1, JAML, RNF40, EIF4A3, MGST3, SF3B1, STAM, AP3M1, INPP5K, TMEM94, APBA1, C6orf136, SUPT5H, IL6ST, ATP2B4, WTAP, TNFRSF25, TNFAIP8, SLC25A37, FLNB, PSMB1, PRPF3, PSMD6, COPZ1, CCT2, C12orf57, IRF2BP2, HDLBP, ATXN2, DPYSL2, ANKRD17, SLC25A44, OGDH, NLRC5, ST6GAL1, CD247, GRB2, GORASP2, AKTIP, ALKBH3, PSMA6, BCL7A, GAN, CHP1, USP5, PIGC, ICAM2, SRPRA, LETM1, HP1BP3, MSH2, RCHY1, RETREG2, CNOT9, TIMM44, REEP4, AGO1, PSMB3, SRSF5, CALM2, NRIP2, ERCC2, CRAT, BAP1, CD3D, HAUS5, CAMK2D, LSM3, LAMTOR3, U2AF1L4, SASH3, TIMMDC1, ZNF567, NUP35, MMADHC, WIPF1, SMARCC2, CYLD, TRAT1, MAP2K4, EFTUD2, GGA3, SIPA1L3, NDUFA2, PDE12, ACVR1B, NUDT3, ZNF557, H2AZ1, MAP1S, ELMOD3, TMEM59, RBM25, PYCR2, DEDD, CASC3, RNFT2, MRPS18B, GABARAPL2, BLOC1S3, DNASE1L1, SNX27, PSME3, LY9, PWWP3A, FOXJ2, COPA, BRD8, POLR2E, SCOC, PCNX3, ADTRP, FAM107B, CNKSR1, NPRL3, MRPL43, SPTAN1, SMARCA5, RECQL, NAA60, RSRP1, FADS1, RSKR, ANAPC5, GIGYF1, CPSF1, LYSMD1, ZNF649, COG8, ARPC4, HDAC5, UBAP2L, C1orf115, ADI1, LTB4R, BCL2L1, PRCC, TRAPPC3, CENPC, TUBB, NUP62, XPO1, HDAC7, WDR7, CCDC97, TCOF1, ATP6V1E1, KLF7, ANXA1, DECR1, MAN2B2, ZNF581, TMEM109, NOL4L, TOB1, OAZ2, ANO9, APOOL, ADAM19, PFKP, PSMG3, ZNF518A, USB1, TTC39C, ZNF286A, SLC48A1, NUMB, LIMA1, HAPSTR1, LONP2, SF3B3, MBD4, USP24, H6PD, GLO1, KDM3B, ARF4, DAXX, MRPS6, TRAPPC10, ASF1A, MIDEAS, DESI1, SRGAP2, INTS10, SRGAP2B, DUT, KLF6, SF3B4, TAP1, DTX3L, UBXN2B, CYFIP2, MYCBP, CSNK2A1, VPS50, RGCC, PPA1, SRP19, RPA3, PIP4K2B, MARCHF7, PSPN, RSAD1, TSPAN18, MICU2, COPS9, AGFG2, LAMTOR5, SLA2, KEAP1, AP5Z1, TINF2, CCDC47, TMEM35B, SRP9, SERPINB9, MARCHF6, MINDY3, TGDS, SSBP3, TBC1D10C, CYB5R3, MAT2B, METTL23, HEMGN, RAB10, NUCKS1, DCAF8, HID1, SIRT2, NCAPD2, POLDIP3, CCND2, PDK2, GSKIP, C2orf68, TMEM43, ZNF257, TOP3B, COPB2, TMEM143, GATAD2B, USP20, TTC31, HNRNPH1, ENGASE, HERC5, IPO9, LIG1, RIMKLB, DIAPH1, SEC24C, E2F4, ZC3H4, MITD1, ZNF302, NF2, ARHGEF2, METAP1, THRAP3, CLK1, POLR3E, PPP6R1, CCT6A, ZNF84, PSME3IP1, ADA2, CRIP1, TOR1AIP1, IL27RA, PNPLA6, TMED4, PER2, CHMP2A, PRICKLE3, GPR183, IGF1R, PLD3, UBE2G1, TMEM63A, ACBD4, VDAC3, RBM6, MAP2K2, RNF185, HSPA13, SLC25A22, MARF1, EIF2S3, NAA20, ARNT, PEX19, PYGO2, APOL2, ARL8B, CAPZA2, CFAP20, COLGALT1
Column: 41467_2020_16217_MOESM10_ESM.xlsx-CD4_negative_module-Unnamed_2
Caption: analyzed cell populations. As demonstrated in Fig. 5a, Supplementary Fig. 3a, and Supplementary Data **7**  Supplementary Data 7

Genes (313): TLE5, RBM42, EMC10, AK3, USP1, SNAPC2, EIF4G2, DNAJC16, CD48, FLVCR2, HIVEP3, PIGQ, ZNF562, TMEM9B, SHFL, RIDA, IL10RA, RAP1GDS1, LZTFL1, PPP1R10, UBA3, R3HCC1, ATP13A1, TMEM265, PGK1, PEBP1, HEATR3, EIF4B, TECR, VAT1, RAB8A, ARFRP1, PLA2G4B, STRADB, CSNK2A2, ZNF441, ZNF33A, PLEKHH2, PSD4, TM9SF4, ZNF337, RNF6, NEU1, HSD17B7, RBM23, FKRP, BET1, PSMB7, EGLN2, PREPL, EOLA1, RAB2B, SLIRP, SPRYD4, APOBEC3C, NPLOC4, GCC2, USP53, TMEM80, KYAT1, ZNF395, KRABD4, SSR1, HIGD1A, HAT1, PGRMC1, PDIA4, TKT, NOAZFP, ACAP1, FARS2, OAZ1, RPS25, FKBP1A, CNOT3, GAL3ST4, MARK2, SULT1A3, KDELR1, SLC39A11, CORO1A, EVI2B, SEC61A1, NUP214, TMEM263, SEPTIN7, AGO2, SMG9, CISH, ANPEP, PDCD6, SNRPG, ERO1A, TCIRG1, BSCL2, ARHGAP12, EXOC7, ABHD2, MPHOSPH6, C11orf58, ZNF185, SUSD6, MCF2L2, ETNK1, SETD3, GHITM, ATP6V0B, ATAD1, LGALS1, ATP5MC2, YPEL3, ARPC5, GAB3, CCR7, KCNAB3, ISG20L2, CDC37, ZNG1B, C12orf43, LPAR6, SMIM30, HMBOX1, EIF4EBP2, TRIM62, CDH23, CMTM6, THEM4, EDEM1, ECHDC1, RAD51C, SENP5, CNIH1, CCNC, TMBIM4, RNF25, ABHD14A, PTGS1, POU2F2, PDE4A, ZNF207, TACC3, TNFRSF13C, TMEM70, KIR3DL2, CDKN2D, PPP2R3C, PCM1, RNF24, NRBP1, RAB11FIP5, SNX4, SLC35A4, NFX1, PPIL1, ZHX2, USP33, TMEM45B, G6PC3, ITGA5, MVP, SYNCRIP, SYT11, RASSF3, IRF2BPL, NAA40, HCLS1, DCAKD, ZNF25, ARHGAP1, ICE1, NONO, TUBB1, ZNF827, UBE2D4, ZNF417, ARL17A, SLC30A9, MRPS26, TTC19, ODF2, CAVIN2, SLCO3A1, INSIG2, PIGB, IMP3, OARD1, ARL6IP5, B4GALT4, TREML1, HLTF, CACNB1, CCDC163, IFITM1, RUVBL1, SREK1, CAST, ABCD2, FLAD1, ST6GALNAC6, VEZF1, RPS27L, IFFO1, SRP14, TMCC1, MIER1, F13A1, PHAF1, MPIG6B, TOM1, NOL11, MRPL13, GALNT11, MFSD8, POLRMT, ZNF362, C21orf91, PTCH1, LARP4B, LAMTOR1, MYNN, ZNF675, IL16, ZKSCAN1, HACL1, COASY, RHOT2, C10orf88, OGT, ASNSD1, PPBP, MCC, ARID2, DR1, C1orf162, AREG, ARL2BP, VCP, NDRG3, MAP2K5, OXA1L, DUSP7, CNP, NFYA, FYB1, STK17B, CTR9, CA2, LSM1, GABPB2, S1PR2, ZBTB39, IL23A, PCSK7, EEF1E1, TRIM46, NUDCD1, LASP1, GMPR2, BRAT1, CALHM2, SCD, CD68, PPFIA1, HSPA9, UFM1, NIPSNAP1, INTS5, QRICH1, DNAH14, DIP2A, UBA7, ZBTB33, DDX3X, ATIC, CLPTM1, SFXN2, PSMD13, IDH2, TXLNA, VBP1, ATG3, SREBF2, PPIA, SAMSN1, NCSTN, COPS5, APOBEC3D, FAAP100, BSG, TNF, USF3, LAT, LTB, PHTF1, BUD13, GNG10, DCAF13, PCBP4, ABRACL, CBFB, VANGL1, KMT5A, IRF2, GPN3, KPNA1, USP16, DCTN1, EP300, MYO1C, ZNF613, TNPO1, MAN2B1, VPS35L
Column: 41467_2020_16217_MOESM10_ESM.xlsx-CD4_negative_module-Unnamed_3
Caption: analyzed cell populations. As demonstrated in Fig. 5a, Supplementary Fig. 3a, and Supplementary Data **7**  Supplementary Data 7

Genes (261): ZNF658, ADAR, RAB5B, ARFGAP1, CELF2, RPLP2, FMR1, UACA, ZNF763, COQ10B, SAMD10, CCNL1, RPL36, CLSTN3, RGS1, MVB12B, TNFAIP2, HCAR2, MBTPS2, OAT, EEF1B2, ABHD13, SF3A1, TBC1D13, ABI3, SNRK, ZNF624, RPL37A, RPS29, DYNC2I1, PARP8, VCAN, IMPACT, TPT1, PTP4A1, CLEC2B, ZNF805, ATR, NR4A1, CORO7, TUBB2A, DCAF16, PLXNA3, TCERG1, JUNB, FOXN3, SF1, CD69, RPL15, ZFAND5, TMEM184B, GBP5, H3-3B, DYNLT3, ENC1, ZFP36, SORBS3, CLU, KRT10, RPS16, CAPN1, ATP6V0C, B2M, PHC3, ZNF700, NR4A3, DUSP1, C6orf120, RPS27, TRIM23, UBE2T, C1orf52, BRF2, RGS2, BTAF1, ZNF354B, WDR36, STK16, NELL2, TLN1, CALM1, PTPN1, R3HDM1, FAR1, TICAM1, HMGN4, FOS, F8, MRFAP1, RAB5A, ZNF92, SLC2A6, GET4, VSIR, ACTB, AMD1, BCL6, PREX1, IDI1, NFKBIA, EFEMP2, ZNF260, MSN, C11orf21, BRD2, MRPL10, SGK1, NOL10, FOSL2, DDX17, RPS23, NDST1, AIDA, LAPTM5, AKAP8, MED15, GPR18, TBC1D32, SCAF4, SH3BGRL3, PLEKHG2, RHBDF2, RAVER1, ATP8A1, ACTR2, ADGRG1, ODC1, KCNA3, BMI1, PLA2G6, TMSB10, NR1D2, ARHGDIA, TNFRSF1B, CD52, RGS16, CCAR2, PLAA, RO60, EEF2, RUNX3, RPS20, PNPLA8, MYBBP1A, TMCC3, ZNF592, TWF1, ZBTB34, UBC, CELSR2, CD37, TNFSF8, GPR171, SF3A2, HLA-B, CLMN, ISCA1, DCP1A, WDR5B, DPH6, TSC22D3, PPP2CA, SERTAD2, PRDM1, MED10, PNN, SRGN, GPSM3, MAPKBP1, ADGRE5, RPS8, RAB11B, CRTC2, HLA-A, ITM2B, LY6E, DOCK3, BHLHE40, RAP1B, PALS1, MINK1, FOCAD, IER5, SLC25A29, EHD1, VCPKMT, ANXA11, C1orf198, CD6, SNX15, CLASP1, MED1, GTF3A, IFITM2, LY75-CD302, ACSL4, MON1B, H3C1, CDC42, SRSF7, DLGAP4, PLK2, SULF2, RASSF1, ZNHIT6, TRA2B, EEF1A1, CCNT2, IFITM3, EIF3J, GATA3, ABCA2, HLA-C, PXN, ZNF525, COL18A1, MYO1F, HBA2, HLA-G, ARHGEF3, DNTTIP2, SVIP, POMGNT2, PLAC8, NCAM1, SERTAD1, LTBP4, GADD45B, ZYX, CCNI, ZNF365, HLA-DRB1, ATP11B, ID2, HNRNPA2B1, CBLB, CKS2, CYB561, RAB11A, EPHA1, ZFAT, MAP3K11, SLC3A2, ENSA, IL2RB, HNRNPUL1, TUBB4B, CENPK, KLF12, FAM13B, WASF2, DUSP6, RRP15, KIF3A, MYLIP, SBDS, SMCHD1, LILRB3, AKNA, TMC8, LZTS1
Column: 41467_2020_16217_MOESM10_ESM.xlsx-CD4_negative_module-Unnamed_4
Caption: analyzed cell populations. As demonstrated in Fig. 5a, Supplementary Fig. 3a, and Supplementary Data **7**  Supplementary Data 7

Genes (274): CENPT, MNAT1, DVL2, TMEM204, TRAPPC11, RANBP6, NUBP2, CNN2, MKNK1, SF3B2, DNAJB9, TTLL4, LETMD1, SDHA, CENPQ, PYGB, INTS6, MYADM, LY75, ATXN7L3B, TRMT2A, NBPF14, SMAGP, RASSF5, NAA80, MYO19, PRAF2, GTF3C1, XPNPEP3, PAF1, KANSL1, SEC24B, SLC43A1, EZH1, RFLNB, UNC45A, ARMC1, XYLT2, PRKCB, STOML2, IFNAR1, REX1BD, ELF4, LRRC8C, LDLRAP1, USP39, ZDHHC6, SDCBP, CXCR4, WDR45, ARRDC3, TAOK3, KARS1, GTF3C5, POLR2A, RPAP1, OSBPL8, TMED7, RAB1A, IL2RG, C5orf22, ATXN7, DHX9, UBA1, PML, NDUFS2, FXYD5, ZNF445, PCBP2, P2RY8, KMT2D, ZDHHC18, CDKN2AIP, CHMP1B, APH1A, FLOT2, PPP2R5D, GATC, URM1, BBS1, SMAP2, ATF6B, SIRPB1, HNRNPH3, TBCC, RBM22, SRRM2, MRNIP, PHF21A, ABHD10, UQCRFS1, KCTD13, DHX35, KAT7, AGPAT5, RASD1, GSTM2, ACAT1, GRK2, CIB1, SSR2, TRPM7, MGMT, HBB, DDX39B, TES, RNF157, FMC1-LUC7L2, SPRYD3, USP47, COLQ, ATXN2L, ZFPL1, MRPL48, CDS2, LYPLA2, PPRC1, TMEM273, NFAT5, BNIP2, CD55, MPHOSPH9, DPH1, ATF7, NF1, AP5M1, EMSY, ZNF770, LENG8, TUBA1A, LPP, ATXN1, GNAS, TLR5, CD47, DIPK1A, WNK1, ZNF384, TESPA1, PAK2, ZBTB1, BCKDK, ANKRD36B, UBE2G2, CYCS, ERP27, ITGAL, LRP10, FMNL3, BIN2, ETFRF1, FMN1, ZC3H11A, PTAR1, BTRC, STK10, LEF1, IKZF3, PTS, IL18BP, ATP1A1, USP38, SP1, PNPO, PDE4B, GDI1, PLPBP, MOV10, ZCCHC7, EML3, GNPTG, KLHL11, CBX7, PTCD2, SNRPA, PTPRJ, USP22, ERCC8, NLRP1, SLC38A2, FCRL3, HMG20A, HSPA2, LIX1L, CDK16, SMPD4, GTF2H1, CBLL1, PIK3R5, ZC3H3, ZC4H2, FBXL3, C19orf47, HNRNPM, MTF2, RNF26, SAAL1, RHOH, THRA, AMN1, MCUB, ATN1, XRN1, USP15, SUMF2, CTSA, FOXK1, SP110, YPEL5, UBA5, MLLT11, LIPA, MED21, CNBP, FLII, MED12, PPP1R11, PCGF5, TSPAN14, PIP5K1C, USP4, BCL9L, TAF8, MAPK1IP1L, ACTR8, GMFB, KIF5B, PLP2, SH2D3A, TAF9B, MAX, R3HDM2, MAGED1, SACM1L, HAUS3, LGALS3BP, REXO1, CREB3L2, ZC3H18, RPL11, NEDD9, KLF2, NUDT15, SLC41A1, KDM6B, ZNF681, C1orf159, N4BP2, ZNF407, NFAM1, HMGB2, SPATC1L, C1orf56, TBC1D25, PHACTR4, RFFL, PPHLN1, TBC1D23, ZNF708, TAP2, RAB6A, DDX60L, SESTD1, TSC2, B9D2, CEP192, B3GNT2, STK40, GPRASP1, SZRD1, ISY1-RAB43, ELOVL1, COX11, AAAS
Column: 41467_2020_16217_MOESM10_ESM.xlsx-CD4_negative_module-Unnamed_5
Caption: analyzed cell populations. As demonstrated in Fig. 5a, Supplementary Fig. 3a, and Supplementary Data **7**  Supplementary Data 7

Genes (82): TAPBP, RASA4, TUBA1A, UBQLN2, NCOA3, C1orf162, USP33, CCDC144A, NOL4L, CAP1, CD247, H1-3, FOS, FKBP5, NOPCHAP1, SF3B4, ITFG1, OST4, HADHA, ZNF766, FCMR, UBE2N, SETX, CST3, PPP1R11, PLP2, EEF1A1, RAP1B, KLRK1, COXFA4, PSTPIP1, UBL5, DDX5, C5orf22, H4C3, ANK3, FBLN5, CBX5, H2BC5, VAV1, FOSB, SF1, H2BC4, GIGYF1, CSNK2A2, EIF4A2, FUS, TNRC6B, EIF4G2, BTAF1, CS, MAGT1, DDX3X, PLEKHB1, CASP2, CLK1, IRF2, SP110, PGK1, GPM6B, ZNF331, ETNK1, PSME3, NDUFS2, CEP78, H1-4, CCDC47, SCAMP2, BET1L, H4C5, DNAJA1, PPP3CA, NUCLEOLIN, RAB5B, VAMP2, ATP6AP2, CD164, SAFB, RAB7A, METAP1, ARAF, ZNF875
Column: 41467_2020_16217_MOESM10_ESM.xlsx-CD8_negative_module-Gene_names_in_modules_determined_by_WGCNA_in_CD8_Tcells_of_ZIKV-uninfected_patients
Caption: analyzed cell populations. As demonstrated in Fig. 5a, Supplementary Fig. 3a, and Supplementary Data **7**  Supplementary Data 7

Genes (86): ERCC3, INF2, UBAP1, KLF6, PGAM1, EIF4A1, COX6C, FXYD5, DIAPH1, IFIT2, PTGER4, SDHA, RNF149, SCAF4, LY6E, PRR13, LSM12, UBE2V1, RPS21, RPL17-C18orf32, CNOT9, SGF29, PRPF6, H3-3A, GPSM3, ARL4A, GDI1, PCIF1, FOXN3, RBM3, FAM50A, URM1, UBAP2L, IRF2BP2, TNFSF8, SP2, NEU1, RREB1, YPEL5, HSPA5, ANAPC5, MATR3, H2BC8, CUL4A, EIF5A, RPL27, CD3E, COTL1, APOOL, LRRC8C, SLC3A2, GYPC, MKNK2, HLA-DRA, AMD1, ANXA1, FCGR3A, ZGPAT, IFRD1, MAPRE2, SNX27, EIF4A3, DUSP1, SERTAD1, BTG2, IFNG, GADD45B, FBXL5, CDC42, RPL39, HNRNPA1, SRSF7, ETV6, TAP1, DENND1C, PTP4A1, PXN, VCP, HNRNPA2B1, ZAP70, TMEM204, SSR1, OXA1L, GATAD2B, ICOS, C1orf56
Column: 41467_2020_16217_MOESM10_ESM.xlsx-CD8_negative_module-Unnamed_1
Caption: analyzed cell populations. As demonstrated in Fig. 5a, Supplementary Fig. 3a, and Supplementary Data **7**  Supplementary Data 7

Genes (23): RAD23A, RFLNB, TTC31, RNPS1, MARCHF6, ARHGDIA, TIAL1, ATP6V1H, FKBP1A, C2orf68, SNRK, RRP15, AGPAT1, LAPTM5, PCED1B, C6orf62, ZNF845, NUCKS1, UPK3BL1, PWP2, LDLRAP1, RPL4, GPR22
Column: 41467_2020_16217_MOESM10_ESM.xlsx-CD8_negative_module-Unnamed_2
Caption: analyzed cell populations. As demonstrated in Fig. 5a, Supplementary Fig. 3a, and Supplementary Data **7**  Supplementary Data 7

Genes (26): CXCL8, CDC37, ABI3, HLA-G, HLA-A, PLK2, TSC22D3, MOAP1, IFI30, RGS1, PLBD1, CD14, CPVL, MS4A6A, CNN2, CD52, ZNF92, TUBB4B, ZNF844, HLA-F, HLA-C, TPM3, CD69, UBC, LY75-CD302, SRCAP
Column: 41467_2020_16217_MOESM10_ESM.xlsx-CD8_negative_module-Unnamed_3
Caption: analyzed cell populations. As demonstrated in Fig. 5a, Supplementary Fig. 3a, and Supplementary Data **7**  Supplementary Data 7

Genes (612): FCGRT, ATP6V1B2, CHMP4A, PGGHG, SPCS2, HPS5, UCHL3, ACBD3, PHACTR1, ARHGDIB, SLC9A8, MORF4L1, NDUFB8, RPL18A, NSMAF, UTP18, DNTTIP2, GPR65, SNRNP200, TAP1, COPB2, KICS2, CORO2A, NHP2, DAZAP2, ABHD2, STXBP5, APOBR, RNGTT, MDN1, PMAIP1, PSMB5, SLC35F6, TMSB4X, SP110, PRAM1, CLTB, DPH1, QDPR, ANKRD27, ULK3, RTF2, SLC25A33, CD247, COPS4, PROSER1, PML, DHX32, TARDBP, CAVIN3, MRPL15, TRIM27, ITM2B, SLC25A43, GPS1, SLFN5, ITM2C, RUBCNL, GTF3C5, BBLN, DNPEP, TOP1MT, SPOP, SLC43A3, CAP1, BUD23, PDCD6IP, LTAP1, HLA-E, PSME2, SAMM50, ELMOD3, PHF5A, SKAP2, GHITM, TRMT6, GOSR2, TMEM204, GTF3C6, RAD23A, NTHL1, C12orf75, YIPF1, COPS5, UBIAD1, RPS3A, ITGB1BP1, MAP2K5, DTX3L, RIN1, ALMS1, SLC9A1, DAD1, INTS1, HSD17B10, COX5A, GATD3, CST3, EWSR1, TUBA1B, BCCIP, MAT2A, PPP1R18, ARAF, CTSL, POLM, FBXW7, RMC1, CSF3R, TMEM231, CPSF3, NME1-NME2, MRPS21, AURKAIP1, VAMP2, RAP2C, ABI2, NCOA4, KDM2B, PLPBP, TMUB2, PSMD14, SLC39A13, POLR3GL, ZNF142, DAPP1, EIF5A, ZNF710, PVR, SRP72, KARS1, GPSM3, GPBP1, ACSS2, NUDT1, AAGAB, MRPS7, SNX20, PDLIM7, RNF26, HLA-B, EDF1, ZNF296, IFT20, PSMA6, SRP14, FTCDNL1, SLC37A2, GALNT11, PPP6R3, NONO, CHCHD3, MFSD11, PLCXD1, MACIR, RANBP1, CFAP20, GCC2, PSMA4, GPD1L, EMP3, NDUFB6, RTTN, ETS2, LMNA, ZNF689, EAF1, RNF139, APEX1, LHFPL6, ANKRD36B, ETFA, MARCKSL1, USP5, SLAMF7, TMBIM1, ELK1, ZNF385A, ADAM28, SLC7A7, LYPD2, MKLN1, PIGT, PTGES, SRGAP1, ACTA2, RPL11, CD1E, SNRPD3, GTF3C2, CALHM2, PPBP, FLOT1, FKBP15, TNFRSF13B, STING1, UQCRC2, HCK, YWHAG, ALG12, SMOX, LPXN, ADSL, LDHB, RBM47, TNF, SLC29A3, PTPN2, FBLN1, COX6C, MYLK, PPP2R1B, LILRA6, ARPC4-TTLL3, SLC46A3, PSMC3, ALOX5AP, CD36, CHMP7, PNPT1, SF3B3, EAPP, CDC123, ST3GAL4, RHOG, ID1, SMG1, OAS2, PSMA1, JUN, FTH1, KLF7, CDIP1, P2RY2, UCP2, HIKESHI, UBE4B, TRAF5, CAPG, HIPK2, SART1, FERMT3, TRAPPC10, ITGB7, DARS1, SGK1, HLA-G, ZFAT, NDFIP1, WBP2, METAP2, ERP29, APOBEC3C, PAK2, AMMECR1L, SERTAD1, PRCP, GPR108, KATNA1, SERP1, PSMD6, OGFR, NOP58, MYO1E, ARRB1, TCEAL4, GGT1, TEP1, ANXA2, PTGS2, HSPA5, NUDC, IRF2, CASP2, PNMA1, PPIB, RBM39, SUMF1, GARRE1, GEMIN4, MRPL48, RAPH1, OGFRL1, LARP4B, HLA-DRA, DHRS4, CPM, SCAMP3, LEO1, PRKCH, UQCRQ, SLC25A40, MNDA, PSMB8, SGSH, CCNJ, CDC5L, BTLA, LSM1, TMEM273, EIF6, POLR2E, GNPTG, FES, ARHGEF3, CCDC47, DXO, ATP5PB, NDUFS2, CDK17, C1QBP, CD37, P3H1, CCNC, RPS6, SYNCRIP, OSGEP, TNFAIP2, YWHAH, GRN, ADA2, SLC18B1, ACTR1B, SMYD5, QPCT, MLF2, COPA, REEP4, SLC20A1, ATP6AP2, TCEAL8, CX3CR1, CDC42EP2, DPAGT1, FECH, AXL, ATP6V0E2, ABI3, P2RY6, SPHK2, MZB1, THUMPD1, RBPJ, EMG1, HEXA, DDB1, FAHD1, MRPL38, PBDC1, TBCC, SEL1L3, VAV3, PYGL, HAL, C5AR2, SYT17, HLA-DRB1, RGS1, LTBP4, NFKBIA, BTN3A3, EMSY, PEF1, RFC2, PDZD11, SPARC, GTF2H1, PFKP, HNRNPLL, GARS1, CUL1, ITPR2, YBX1, PLP2, MOB1B, SEC24A, PRMT1, RUVBL2, ATP6V0D1, AREG, TMEM208, UBE2D3, CIAO2A, TMPO, NAGK, NGLY1, PSMD7, MIF4GD, SURF1, ARHGAP5, EIF5, HDDC3, KDM7A, TICAM2, PTPMT1, DYRK3, ANXA5, CD33, FAM20C, SCIMP, PFN1, ZNF763, FCF1, GPR20, CAMTA2, NME1, CAPN1, CTSA, SNRNP25, SKP1, TFEB, BRMS1, CCDC88A, CD300E, TMED1, NUP42, RNASE2, TMEM161A, STOML2, IL13RA1, ADGRE3, VPS26A, TOR1AIP1, GORASP2, MAGED2, PTPN6, LRR1, CLIC2, LSM5, GZMH, KLRK1, MAPRE2, TUBB, PPP2R1A, RAB11B, SMUG1, RPS9, CLEC7A, HEXB, FRAT2, SMARCB1, AP3M1, KRAS, UBE2E3, FCER1A, ANAPC7, PRC1, FBXO42, EBNA1BP2, BRAT1, MRAS, MBD5, CYP2S1, LAMTOR2, ESYT1, CYTH4, GMPR2, TPMT, PNPLA2, SUPT20H, PSMB7, SLC25A6, NOP16, HES4, COX4I1, ECH1, NUBP1, JAML, ARPC1B, PDCD6, GPATCH11, CTPS1, SEMA4A, MON1B, ZEB1, TMEM63C, SLC35D1, MPEG1, PPP1R17, SELENOH, IL1B, VENTX, UEVLD, SRP19, TTL, RNF207, TRUB2, TPP1, TOB1, SLC1A4, GPS2, KCNK17, ARID4A, SDF2L1, PTTG1IP, SLC30A9, THEMIS2, PDK1, DICER1, DNAJB11, SDSL, CNOT2, HLTF, GLUD1, ALDH2, PRKD2, RNF41, MED22, CD52, CPSF1, DPYSL2, FIS1, PIK3CG, P2RX1, NDC1, PGM1, RBM42, C2orf68, SERTAD2, GSN, GIMAP6, FUNDC1, MED12L, RPF1, PPP1R11, RBKS, CUX1, ZNF254, ITPA, THOC5, AGPAT1, SHFL, CNPY3, SMPDL3A, CTSZ, RHEX, SIRT2, PRR13, ACTB, CCSER1, NCSTN, SRSF10, KCNK6, NSMCE3, RANBP6, E2F4, SCAMP4, ZNF644, SET, CSTF2T, PPP2R5A, C2, LGALS9, FAHD2A, ZNF253, ACTR2, SRSF2, PSMC2, IGBP1, HMGB1, CAPZA1, JMJD7, ATP23, GTPBP2, LIMD2, FIBP, KLHDC4, LPCAT3, ZFP36L1, YWHAB, ZC3H15, SIAE, ZFP36, MBD3, GPX1, NUP93, TACC3, MRPL14, RAB4B, TBC1D10B, LTBR, KLF4, ADI1, REX1BD, MX1, EIF3A, ZNFX1, TOMM6, KCNE1, BRIX1, LGALS3BP, UBA3, MFSD1, SLC46A2, GPBAR1, IQGAP2, ZFP82, CCDC14, NDUFA1, SRSF6, C18orf32, IL21R, PPP4R3B, WDR24, HLA-F, RGS19, PRDX5, CKB, SLC20A2, CSTF2, TRMT10C, OXA1L
Column: 41467_2020_16217_MOESM10_ESM.xlsx-mDC_negative_module-Gene_names_in_modules_determined_by_WGCNA_in_mDCs_of_ZIKV-uninfected_patients
Caption: analyzed cell populations. As demonstrated in Fig. 5a, Supplementary Fig. 3a, and Supplementary Data **7**  Supplementary Data 7

Genes (525): TADA1, ZC3H3, HMGA1, KMT2D, AHCTF1, PIDD1, OSM, COA4, SEC24C, GPN2, NDUFS6, BAG1, SLC2A1, DNAJC9, TRIM62, ITGA4, PGAP2, HNRNPU, ARSA, MCOLN2, UAP1, NICN1, RNF20, NSMCE1, NFKBIZ, KAT7, SNX18, THOC3, FLI1, IL15RA, LY6G5B, NR4A1, PDF, CORO1B, GOLGA8N, IDS, ST3GAL6, CST7, HM13, ARL5A, FLVCR2, USP42, VAT1, JMJD7-PLA2G4B, YTHDF3, AKAP17A, MYADM, IFIT1, ADGRE5, YIPF3, FCGBP, SUGP2, CHRAC1, RNF126, CDC16, CTC1, TTYH3, EOLA1, PDK2, PITPNM1, ATXN7L1, CXCL8, ACTR1A, TLE3, JUNB, ODC1, PROSER3, KMT5B, AMPD2, PRXL2B, USF3, GRK6, WWP2, SCO1, ALDH3B1, KHDRBS1, ZKSCAN8, RAB8A, FGR, NOP14, PCNX3, STRIP1, AP1M1, CCNL1, FMC1-LUC7L2, RB1, LILRA2, CALM1, POLRMT, RAVER1, CCNI, PIP4K2C, ARID1A, SLC2A3, TRPC4AP, ABITRAM, GLMP, PLAGL2, PPP1R15A, NOSIP, PIP5K1C, TRAPPC11, CFD, SSU72, RAB5IF, NHERF1, COPB1, HDAC3, PYGB, GET4, IRAK3, ARHGDIA, MVP, ACVR1B, TGOLN2, RAF1, IBTK, MYO15B, SARM1, RAB7A, EIF4EBP2, STXBP2, SPN, STX11, ZNF687, TMEM192, ADAM10, QTRT1, RAC2, DNASE2, STK36, GNA13, TMEM179B, DELE1, MYD88, PDPK1, PEDS1, PSMF1, SASH1, IQSEC1, ACLY, ZYX, TRIM14, TMC8, GTF3A, TAP2, RNF135, RNASET2, LCP1, CDC42SE1, KIF5B, SGK3, STK40, SHKBP1, MOGS, C1GALT1C1, PREX1, NEDD9, GMIP, CHMP2A, MTERF2, TSPAN17, CUEDC2, MIER2, SEC24B, TBC1D2, CTDSPL2, NFATC3, NAPA, PTPN23, WDR4, DTYMK, WAS, ACTR3, BLOC1S2, TICAM1, SDHA, FLT3, CMAS, RHOC, PIAS3, ZKSCAN1, PAPSS2, ERVK3-1, UNC13D, FKBP1A, IAH1, MARS2, PTK2B, MON2, RPP25, SRGAP2, PLD3, ANTKMT, PQBP1, STN1, CELSR3, RABL2B, WDR37, PIM1, CDC42EP3, DR1, GPAT4, CCT8, CCDC88B, ANKHD1-EIF4EBP3, PSMB1, PRRC2A, TIMM13, DUSP7, DENND1C, RALA, APAF1, SYVN1, DNHD1, GRPEL1, COPZ1, YY1AP1, MIDEAS, PIAS4, PANK4, SERPINA1, MYO19, SLC26A6, NPHP4, CTNNBL1, SARAF, TELO2, CRLF3, ALDOA, HSPB1, OGDH, SMAP1, ATP6V0C, S100A12, EIF4A3, LENG8, SLC11A1, GAA, ENG, METTL23, LPGAT1, RASGEF1A, EXOSC7, COG2, SLC17A5, LRP1B, MTMR3, FUT4, BRD2, RRP12, FGD2, ZNF394, HECTD1, GNAI2, SPPL2B, KNDC1, FOXJ3, SRSF7, H3-3B, PDE8A, DHX57, MICAL1, RIPOR1, SUFU, CBFA2T3, DPEP2, ANGEL1, ICE1, RTN4, SYNGR2, GRK2, NFKBID, SLC5A10, MTCL2, ABCC3, EPOR, TMEM167B, RUNX3, ARF1, RAD54L2, ARHGAP27, NAP1L1, FCHSD1, PNPLA6, ZNF800, PTGDR2, PHF8, BAZ1B, GABRB2, TIMM50, ATXN7L3B, CNN2, SH2B3, CD164, PPM1N, CSNK1G1, SLC35E2B, ARGLU1, NCKAP5L, RASA3, DLAT, CEP170, CDKN1C, MUS81, UGCG, GDI1, TTYH2, BCS1L, MEA1, SBDS, DDX17, PES1, TOR2A, RHBDF2, PRF1, BAZ2A, DNTTIP1, FKBP8, KIAA0513, UROS, NR1H2, DAGLA, ASB6, C1orf198, USP11, MED29, KIAA0319L, DHX34, FLNA, GTPBP1, KCNE3, THOC2, ZNF408, TREX1, DECR2, EML3, NPTN, INSIG1, PLPPR2, ZNF703, IL2RG, CORO1A, TPST2, ATF6B, TBC1D10A, MS4A1, POM121, DDX39B, LDLRAD3, LILRB3, MDH1, PISD, SNRNP27, SAP130, DENND3, LDB1, PLSCR3, IQCN, GANAB, GMCL1, LY6E, SLC6A6, ERAP1, PREP, CEP95, OAS3, LRPAP1, NDUFB9, KAT8, GAB1, DENND4B, NEK6, CDK16, CCNF, SNRPD1, ZBTB7B, CS, STAT5A, RAD18, STK10, DNAAF2, ACAT1, SLC29A1, C5AR1, ATP6V0B, VPS45, NOD1, TMEM268, PTGDS, ATOSB, LATS1, YIF1B, CHST15, ELMO2, SKIC2, HRH2, TBL3, BPGM, PDE4A, CYP4F22, ZBTB4, TMC6, NADK, ALS2, RNF11, WNK1, CPEB4, DDIT4, COA7, NHEJ1, MOB3A, SLC2A6, MIDN, SF3B4, PUM1, AP5B1, NOTCH2, TADA3, RHOF, HYCC2, TMED9, YWHAZ, PSMD1, SLC25A37, RNF167, BCLAF1, POLE, UBA1, BCAT1, BCOR, B4GALT1, TSC22D4, URM1, RPAP1, EHD1, C2orf69, PTBP1, RUSF1, PRKCSH, CREB1, PKD1, GRINA, NDUFS3, GOLM2, DCTN1, SLC35A4, EML2, IDE, HSF1, PIK3AP1, EPN1, CASP5, MMRN1, RPS6KB2, POGK, RAB5C, CHTF8, NLRC5, CPTP, MAP4, WDR1, PTPN18, STAT3, TMEM127, EREG, PTPRC, NINJ1, ZNF384, SERINC3, CTSD, SASH3, FARS2, EGLN3, ASAH1, FASTKD5, HNRNPA1L3, ARID3B, PTGES3, PRPF8, SPI1, PLEKHO2, TMEM175, RPL12, CCDC85B, EIF3B, AFF1, DTX2, COTL1, PPM1H, KATNB1, CMTR1, RIPOR2, RSPH3, FCSK, ABHD16A, GHDC, ZDHHC20, GBF1, AKNA, ATAD3B, MFN2, NLRP1, ZNF592, ATXN2L, TUBGCP2, LRMDA, SCAP, BLMH, SEC11C, GLUL, ARL4A, EXOC7, PATL1, EEF2, CDCA4, SEMA4C, COLGALT1, SLC39A9, CPSF4, DST, UBQLN2, CORO7, IFI27, USP20
Column: 41467_2020_16217_MOESM10_ESM.xlsx-mDC_negative_module-Unnamed_1
Caption: analyzed cell populations. As demonstrated in Fig. 5a, Supplementary Fig. 3a, and Supplementary Data **7**  Supplementary Data 7

Paper: PMC7229207 (part 4 of 8)
